Paper: PMC8109135
Gene lists read by software from the paper's tables and supplementary files (Rummagene). Names were converted to human gene symbols, whatever the organism studied; row order is not kept.

Column: aging-13-202914-s006.xlsx-Sheet1-Unnamed_1
Caption: and 870 mRNAs, were believed to be related to miRNA-regulated target genes in pCRCSCs (**Supplementary Table 5**)
Genes (870): TMEM33 ATP2C1 OLFML2A ZRANB2 CSNK1G3 MRPS27 MMUT SKA1 ZFR ABLIM2 SORT1 SYPL1 CHMP1B DESI1 MGLL POLR1B EVA1A POLR1F BCL10 A1CF MTA2 SLC2A13 MGAT5 EDNRB SART3 CYB5B FZD5 IL20RA ADRA2A TMEM158 ENPP1 SACK1H ZDHHC3 SRSF6 C9orf40 RBM17 PDGFD CALCOCO2 PRDM1 ZNF587 PATZ1 PCBP2 RAD51AP1 VMA21 EIF4E3 MRPS23 HNRNPDL ASIC1 PEX19 ANAPC7 PTEN KDELR3 NEDD9 SLC2A4 CHP1 BCL2L11 GLIPR2 SPDL1 RASSF2 TTK AIMP1 PITPNA RERE PRR13 PRELID2 AGPAT3 WASF2 TRIM36 RIOK3 STAM ZSWIM6 COLGALT1 MTDH CDCA7 IGSF3 RAB14 LETM1 CASQ2 ZDHHC8 PBX1 GATAD1 FASTKD2 PDE3A STX12 NRARP OAT FMNL2 GMEB2 TOX TPMT TM4SF20 DCN CD44 GRPEL2 RRAS2 METRNL PDE5A KIAA1671 FXN CYB561D1 CRACD UTP23 GLTP PSEN1 NOTCH3 BID ZDHHC7 INPP5A PGPEP1 KRT8 CORO2A MYLK PHKA1 SEL1L MET TPR PATL1 CYP2J2 NUP62 NNT STIM1 CD164 PRKACB AJUBA SAP30L PLAC8 STT3A C2CD4A SIPA1L2 PLP2 APLN SLC4A4 ENC1 APOL6 SORD GALNT7 GPD2 AP3M2 PFDN4 KIF4A DAZAP2 PARM1 PAQR5 CREBZF TGFA NAB1 MYO5B SPATS2L FUS SRP72 CYB5A EYA2 CLMN MYO1C NEK2 MKRN1 RRP7A UBA2 SHOC2 MOB3A PHF19 LIMS1 HNRNPA3 LGALSL LIF DYRK2 GOLT1B SVIL ECE1 TMEM220 TAF4 CBX3 BTG1 MCTS1 ZMYM3 SLC15A1 TM4SF1 FEM1C RFC3 EIF2A SFPQ SRD5A3 FNBP1 SHROOM4 PDLIM3 MAST3 NONO SLC25A34 GUCD1 TNFSF10 AFF1 SHROOM3 GGCT TESK2 PLEKHG4 PDCD2 CALM1 CITED2 SMAD7 PNN SEMA6A ARMC10 HPGD UGDH CTSV KIAA0930 RMND5A FOXN3 CKB ODF2 CSTF3 STK4 RSAD2 KIF1C SNX30 R3HDM1 FBXO8 STC1 RPL27A KPNA3 CD1D SRSF1 KLF9 ANKRD22 PDCD4 ENPEP SNRPB2 FAM177A1 PPM1H GHITM IFFO2 HNRNPU SLC26A3 KCNMB1 TMEM59 BCHE SLC49A4 PHB1 PSRC1 PFKM AMOTL2 NTS SULT2A1 NUP98 ENOPH1 ANKS4B CSF2RB PARPBP ADAMTS2 XPO4 NUDT19 POU2AF1 GNA13 PRPF38B GIPC2 AP1B1 MRS2 PSMD5 GTF3C4 SUPT7L CDH17 TMPO XK CAST EPAS1 OGN RNF138 SPECC1 ACOX1 SORBS1 KLF13 GDA GPATCH4 PDCD6IP PIGR TFDP1 SIM2 DCAF16 PGM2 TTC22 DOCK1 SLBP SEH1L KIF13B TCF19 LRRC66 AKAP17A ITGA2 EPB41L4B SLC48A1 SLC35D1 ARHGAP44 SECISBP2L REPIN1 TMEM45B POLM FRYL WIPI2 EXO1 RAB22A AMMECR1 TP53INP1 PRPS1 NEK6 YPEL5 RSL1D1 FOSB BTF3L4 SNRPC RFT1 WDR5 FHL1 MT1G PTGER4 BMP3 FAM217B ZNHIT6 TAX1BP3 SCML1 ATP1B3 EPS8 NFYA GOLPH3L PPM1A MGAT4A SGCE FGFR2 TAF12 EZR UBE2H KIF11 KLF10 HMGB3 PVR PLN DST PPAT PRIM1 ADPGK XYLT1 CXCL3 MIER1 CCDC47 DNAJB11 PPP2R3A SGMS2 SMS NDC1 FCHO2 PHLDA2 CTNND1 UBL3 NTAQ1 MPP7 IRF4 AKAP12 IMPA1 ARL4A PAN3 PDP1 GAB1 RPL36A PDK4 KLF3 SNAP29 SGCB SAR1B FBXO45 SYNPO2 WASL INSIG1 TCF7L2 IDH3A RBM47 ANXA11 CARHSP1 TXNIP RAD1 PLOD2 ORMDL1 RBM3 ASCC3 TAB2 KLF6 SLC7A11 DPY19L1 LGR4 CD24 TIA1 QSOX2 HSBP1 PEX3 FAM114A1 IL6ST ATP2B1 TMCC3 STXBP1 SURF6 STRAP P2RY1 BCL2L15 LYSMD3 ME1 SLC6A19 CD209 EIF3J NUDCD3 NET1 SCARB2 PHF14 TCERG1 ALG1 SLC7A1 HADH SOX12 TLCD4 ACP1 GNG7 VSIG10 C2orf72 KITLG SNX1 AGFG1 BCL9 CMTR1 MSANTD3 RAP1A GPBP1L1 FGL2 TMEM185B DPYD ANK3 PGM1 SATB2 RAD18 ME2 MTFR1 CETN2 RPE PABIR2 TMEM127 SOCS6 SLC6A6 MCCC2 SRSF7 LARP4 CAPZB MGAT3 NAP1L4 HEPACAM2 RHEB CCNDBP1 ABL1 CD2AP SLC35H1 MLX TMEM140 PRRG4 CYSTM1 FUBP3 PGM3 NEDD4L PNPO PELI2 SMAD5 CDC14A CAPRIN1 IDNK UBA6 RGS16 SUCLG2 USP10 PDGFRA B3GALT1 PLS1 KIF20A CFL2 VAPA THEM6 FOXO4 DAP3 SOWAHA PNP PSMC2 PLXNA2 SNAP23 SLC30A4 FOXO1 HSD17B12 GTF3C3 TRMT2A KIT WBP1L TMEM63B ATP8A1 WDR43 PLSCR4 MAK16 POC1B ARMCX3 RCN2 ARF6 OPTN PSMD8 ITM2A OTUD1 TMEM70 SNRNP200 SLC35A3 SFXN1 TMEM164 IFNLR1 OBI1 ATP2B4 HNRNPF ZFP91 KCNK5 TARDBP KCNMA1 ZER1 DLGAP4 SLC46A3 SAMD4B NUP43 KIAA0232 TRIM14 VSNL1 PLD1 ACSL4 PPARA TEP1 ALCAM FAM111B SLC26A2 LRRC19 GIMAP8 MSRB3 LRRC1 MACC1 NACC2 FEZ2 ZFAND3 SGK1 PPP1CB RABGGTB CD47 ERF CMBL UBTD2 KTN1 SLC11A2 SET SLC12A2 EIF2AK3 GRHL2 FAM107B CHMP2B ARHGEF18 GK PCGF3 SHISA3 LHFPL2 NOM1 SRSF2 CTDSP1 PPP2CB UGT2B17 IPO7 SLC35A2 MED11 RRM2 KIAA0513 THRB FADS1 LARS2 F13A1 TMED4 KRCC1 RAB27A CPXM1 ASB6 RNF103 C1GALT1 CLCA1 TSEN15 SNX9 E2F3 CPNE2 WDR1 B4GALT1 TRPM6 ABHD5 WSCD1 TMBIM6 NMD3 GRB10 MTTP SH3BGRL TSPYL1 HECA EI24 BHLHE41 TAF2 RDH11 CHERP PC BMP8B SLC35G1 MEST SNX24 PAFAH1B1 PRKAR2B UBFD1 PLEKHF2 PSMD12 SRPK1 ANKRD10 PABPC1 BMAL2 FOXF2 RELL1 MCM10 SLC7A6 PALLD SSR1 LMTK2 DQX1 NCAPD2 NOC3L SLC38A4 IQGAP2 ADO SRSF3 SMARCD1 PPP1R12B DCUN1D5 LUZP1 KIF16B LRRFIP2 IL6R TAOK3 LACTB2 ENGASE WIPF2 PLAA KCTD12 MKI67 ETS2 AMOTL1 CDC42SE2 ZSWIM1 CROT KIAA2013 NTN4 SRSF5 MXI1 PPP2R5A CASP10 SYNJ2BP NADK CDH1 CPT1A NHSL1 UBE2J1 MRI1 ZBTB33 PPARGC1A NR5A2 MALL TCF20 SYT7 MAF CALML4 ARL6IP6 FAM89A ARMCX1 PAFAH2 PRR5L NEDD1 BCL2 MARCKS YEATS2 ADH6 RALB MARK2 KIAA1549 IL17RB MBNL1 PTN PODXL UMPS SOS2 KBTBD11 NAA15 INSR FAM219A CAB39 RIMKLA RAB15 MBOAT1 AGAP1 SLC43A1 CDCA8 TMT1A HSPA9 C8orf33 NR4A3 OGT WDR3 NRIP1 ZNF579 SLC41A2 SNX4 ACACB CAPN5 ELOVL5 CDK10 PSMB2 PTPRJ NUP210 BAIAP2 MANEAL AADAC GBP3 NBN VASP CDC42 PRR11 TRIM25 RNF10 MRC1 SDCBP2 SLC30A1 CPXM2 RNF125 ENAH MRPL30 ANKMY2 EVI2B DOK4 TRMT61A NMNAT1 UBE2G1 NPTX1 TLCD2 KRIT1 RAD51 LCP1 CNST HDAC2 ARIH2 BDH2 FXR1 ZNF706 GNPNAT1 SEPHS1 ETNK1 FECH LPCAT4 SGPP1 MIDN MIER3 RPIA STC2 AXIN2 OSER1 CAMK2D TMPRSS2 COQ10B AUH FOXF1 PHC2 LRRC58 DUSP5 RBM26 HPRT1 HNF4G RNF185 RBBP4 TRUB1 TRMT11 AIMP2 SLC9A2 SH3KBP1 CYRIB MIDEAS HIGD1A IRF2BP2 CPM TMPRSS13 AFMID PROM2 SEC23A USP36 GPR34 NIP7 U2SURP PHLPP2 SH3BGRL2 ATP1A2 AP3S2 CLDN8 FNIP2 EGLN1 SLC25A32 MXD1 FBXO32 DUSP1 SMCO4 KAT2B LPCAT2 GSPT1 M6PR CPSF6 ARHGAP21 TNFAIP1 NR3C2 CMTM4 ITPK1 AASDHPPT LIPG BARX2 RAVER2 MTUS1 CCNF SKP2 DSG2 XPO1 MAN1A1 MEX3A TSPAN7 AGAP3 TAF1D GNAQ PHF20 PTCD3 CDC42BPA ZCRB1 STAU1 IPO9 DBF4 CEP20 TUBGCP3 ZNF74 DRAM1 FMO5 TP53RK PCK2 C1orf21 SASH3 TMEM62 PDCD6 SNTB1 GREM2 ZMYM4 TOX4 ASPH PTP4A1 NCOR1 ZNF146 RASSF6 ANTXR2 ASAP2 NUDT9 SSB DSN1 NCOA1 FOXP4 SLC22A23 GPI
